Source: Rummagene, which extracts columns of genes from supplementary tables. Genes are given as human symbols even where the study used another organism, and not in the table's order.

Genes (45): AEN, ASIP, ATRN, BYSL, CALN1, CD83, CDKAL1, CYP24A1, CYP27A1, CYP2R1, DCT, DDB2, DHCR7, EDN3, EDNRB, ELP4, EPHB1, ERCC1, FGFR2, GPR143, GRIP1, HPRT1, IL1A, IL20, IL6, KIT, KITLG, LYST, MC1R, MITF, NADSYN1, NOLC1, OCA2, PAX3, PMEL, POLH, PRKCB, SDHA, SLC24A3, SLC24A5, SLC45A2, TNF, TYR, TYRP1, VDR
Column: BJD-182-1458-s002.xlsx-ST2-Unnamed_2
Caption: RNA was extracted (Qiagen, Hilden, Germany). Low‐quality RNA samples were excluded from the study (**Table S1**)  Table S1 RNA samples used in the study per participant and condition. Table S2 List of selected genes for validation by quantitative polymerase chain reaction and wavelength‐dependence analysis. Table S3 Anthropometric and dermatological characteristics of the nine participants in the wavelength‐dependence analysis. Table S4 Discovery phase (mRNAseq): genes differently expressed at 5% false discovery rate after fluorescent solar‐simulated radiation exposure [6 h–3 standard erythemal dose (SED) vs. 6 h–0 SED]. Table S5 Discovery phase (mRNAseq): genes differently expressed at 5% false discovery rate after fluorescent solar‐simulated radiation exposure [6 h–6 standard erythemal doses (SED) vs. 6 h–0 SED]. Table S6 Discovery phase (mRNAseq): genes differently expressed at 5% false discovery rate after fluorescent solar‐simulated radiation exposure [24 h–3 standard erythemal doses (SED) vs. 24 h–0 SED]. Table S7 Discovery phase (mRNAseq): genes differently expressed at 5% false discovery rate after fluorescent solar‐simulated radiation exposure [24 h–6 standard erythemal doses (SED) vs. 24 h–0 SED]. Table S8 Summary of the number of statistically significant genes at 5% false discovery rate and their effect size after different fluorescent solar‐simulated radiation dose and time post‐exposure, for the subset of participants with complete samples in all the conditions. Table S9 Gene‐set cluster enrichment analysis of genes differently expressed after fluorescent solar‐simulated radiation exposure [6h–6 standard erythemal doses (SED) vs.6 h–0 SED]. Table S10 Gene‐set cluster enrichment analysis of genes differently expressed after fluorescent solar‐simulated radiation exposure [24h–6 standard erythemal doses (SED) vs. 24 h–0 SED]. Table S11 Gene‐set cluster enrichment analysis of genes differently expressed after fluorescent solar‐simulated radiation exposure [6 h–3 standard erythemal doses (SED) vs. 6 h–0 SED]. Table S12 Gene‐set enrichment analysis of genes differently expressed after fluorescent solar‐simulated radiation exposure [24 h–3 standard erythemal doses (SED) vs. 24 h–0 SED]. Table S13 Transcription‐factor enrichment analysis of genes differently expressed after fluorescent solar‐simulated radiation exposure [6 h–3 standard erythemal doses (SED) vs. 6 h–0 SED]. Table S14 Transcription‐factor enrichment analysis of genes differently expressed after fluorescent solar‐simulated radiation exposure [6 h–6 standard erythemal doses (SED) vs.6 h–0 SED]. Table S15 Transcription‐factor enrichment analysis of genes differently expressed after fluorescent solar‐simulated radiation exposure [24 h–3 standard erythemal doses (SED) vs. 24 h–0 SED]. Table S16 Transcription‐factor enrichment analysis of genes differently expressed after fluorescent solar‐simulated radiation exposure [24 h–6 standard erythemal doses (SED) vs. 24 h–0 SED]. Table S1 [...]

Genes (46): AEN, ASIP, ATRN, BYSL, CD83, CDKAL1, CYP24A1, CYP27A1, CYP27B1, CYP2R1, DCT, DDB2, DHCR7, EDN3, EDNRB, ELP4, EPHB1, ERCC1, FGFR2, GPR143, GRIP1, HPRT1, IL1A, IL20, IL6, KIT, KITLG, LYST, MC1R, MITF, NADSYN1, NOLC1, PAX3, PMEL, POLH, POMC, PRKCB, SDHA, SLC24A3, SLC24A5, SLC45A2, TBP, TYR, TYRP1, UBE2D2, VDR
Column: BJD-182-1458-s002.xlsx-ST2-Unnamed_5

Genes (119): ABCA5, AEN, AHI1, ALDH3B1, ATXN7L3, BAHD1, BAZ2B, BCAR3, BYSL, C10orf95, CACFD1, CALN1, CCDC120, CCDC146, CCDC191, CDKAL1, CLN8, COA7, COLQ, CWC27, DACT2, DNAH11, DPH2, DUSP3, EEF2, ELP4, EPHB1, FAM117B, FAM221A, FRMD8, FURIN, FUT8, FZD9, GIPC2, GRIP1, GSAP, HIC2, HYAL2, HYOU1, ICMT, ICOSLG, IFT88, IL4I1, INKA2, INPP5A, INTS5, INTU, IRAK1, KCTD21, KLC2, KLHL36, L3MBTL4, MAF, MAFG, MANBA, MLEC, MON1B, MTG2, N4BP2L2, NACC1, NADK, NCKIPSD, NOLC1, PAX6, PCDH1, PDXP, PGAM5, PHTF2, PITPNM1, POLH, POLR2A, POLR2D, PPP3CA, PPRC1, PRKCB, RABIF, SEC61A1, SENP7, SESN2, SH3D19, SHC1, SIAH1, SLC24A3, SLC25A15, SLC25A19, SLC26A9, SLC35A2, SLC35E1, SLC41A1, SLC5A6, SLCO3A1, SMIM12, SNX24, SNX8, SPAG16, SPRING1, SRPRA, STRIP1, SURF4, SYT17, TAOK2, TCF4, TM9SF1, TMEM127, TMEM185B, TRPC6, TSGA10, TUBG1, TWNK, TXLNA, URB2, VPS18, WDR70, YKT6, ZCWPW1, ZNF273, ZNF473, ZNF577, ZPR1
Column: BJD-182-1458-s002.xlsx-ST4-Unnamed_1

Genes (14): AEN, BYSL, CALN1, CDKAL1, ELP4, EPHB1, GRIP1, NOLC1, NOP56, PRKCB, SLC24A3, SLC2A13, TMEM117, ZNF407
Column: BJD-182-1458-s002.xlsx-ST6-Unnamed_1

Genes (1399): AARSD1, ABCA1, ABCC4, ABCF2, ABR, ABT1, ACAD11, ACSS1, ACTB, ACTG1, ACTRT3, ACVR1B, ACVR2A, ADAD2, ADAMTS1, ADAMTS4, ADAMTS5, ADAMTSL3, ADK, ADM, ADRA2C, AEN, AFF1, AGO2, AGR3, AHNAK2, AHRR, AHSA1, AJUBA, AKIRIN1, AKT3, ALDH3A2, ALG2, ALKAL2, ALPK1, AMD1, AMDHD1, AMH, AMPD3, ANKIB1, ANKRD33B, ANKRD35, ANKRD50, AOC2, AOPEP, APAF1, APBA1, APBB2, APCDD1, APELA, APLNR, APOL1, APOLD1, AQP3, ARC, AREG, ARF4, ARHGAP19, ARHGDIA, ARHGEF26, ARHGEF28, ARHGEF37, ARID1B, ARID4A, ARID5A, ARID5B, ARL4A, ARL4D, ARMC5, ARPC5L, ARSK, ASAP2, ASNSD1, ASTL, ATF3, ATF4, ATF5, ATG10, ATG14, ATM, ATMIN, ATP10B, ATP1A1, ATP23, ATP5F1B, ATP7A, ATXN1, ATXN7L1, AVPI1, AXIN2, B3GNT4, B4GAT1, BACH1, BAG1, BAIAP2, BBS2, BBX, BCAR3, BCAS2, BCL10, BCL11A, BCL2, BCL2A1, BCL2L11, BCL3, BCL6, BDKRB1, BDKRB2, BLOC1S5, BMF, BMP7, BMPR1B, BOC, BRD2, BRD3, BRIX1, BRPF1, BRWD3, BTBD2, BTBD9, BTG1, BTG2, BTG3, BTN2A2, BTN3A2, BTN3A3, BUD23, BYSL, BZW1, C11orf24, C11orf96, C14orf119, C17orf100, C17orf58, C1orf52, C1orf74, C20orf204, C21orf58, C21orf91, C2CD4A, C2CD4B, C2orf68, C8orf33, C9orf78, CA2, CABLES1, CACNB4, CADM1, CALM1, CALN1, CAMK1D, CAMK2N2, CAPN2, CARF, CARMIL1, CBARP, CBFA2T2, CBX4, CCDC146, CCDC157, CCDC59, CCDC71L, CCDC85B, CCDC86, CCL2, CCL20, CCL3, CCL4, CCL8, CCN1, CCN2, CCND1, CCNJ, CCNL1, CCNYL1, CCR1, CCRL2, CCT2, CCT5, CCT6A, CCT7, CCT8, CD1A, CD1E, CD24, CD274, CD300LF, CD69, CD83, CDC37, CDC37L1, CDC42EP2, CDC42SE1, CDC50B, CDCA7L, CDH20, CDH4, CDK16, CDK19, CDK2, CDKAL1, CDKN1A, CDKN1B, CDKN2B, CDON, CDV3, CEBPD, CEBPZ, CENPA, CENPN, CEP44, CERS2, CFL1, CGRRF1, CH25H, CHAC2, CHAMP1, CHCHD7, CHIC1, CHODL, CIAO2B, CIMAP1C, CIMIP2A, CKS2, CLCF1, CLDN9, CLEC2B, CLEC4E, CLEC4G, CLIP2, CLIP4, CLP1, CLSTN1, CNN3, CNNM3, CNOT6L, CNST, CNTNAP3, CNTNAP3B, COA7, COBL, COG5, COPS8, COQ10A, COQ10B, CORO2A, CORT, COX20, CPLANE2, CRACDL, CRBN, CREM, CRISPLD2, CRYBG1, CSKMT, CSRNP1, CSRNP3, CSTPP1, CTDSP2, CTDSPL, CTPS1, CTSL, CTU2, CXCL1, CXCL16, CXCL2, CXCL3, CXCL8, CXCR1, CYB561D1, CYCS, CYP19A1, CYP27B1, CYP39A1, CYSLTR2, CYTH2, DACT2, DBP, DBX2, DCHS2, DCP2, DDN, DDX24, DDX28, DDX39A, DDX5, DDX51, DDX56, DDX60, DENND4C, DEPDC1, DGCR2, DHRS3, DIABLO, DISP1, DKK1, DLG2, DNAH11, DNAH9, DNAJA1, DNAJB11, DNAJB5, DNAJC2, DNAJC25, DNAJC9, DNASE1L3, DNLZ, DNMBP, DNMT3B, DNTTIP2, DOCK10, DOCK3, DOHH, DPF1, DPH2, DPH3, DRAP1, DSEL, DTWD2, DUS3L, DUSP1, DUSP2, DUSP6, DUSP8, DYM, DYNLT3, DYNLT4, DYRK3, E2F4, E2F6, EAF1, EBNA1BP2, ECE2, ECEL1, EDA, EDARADD, EEF2K, EFHC2, EGLN1, EGLN3, EGR1, EGR3, EHD1, EID2, EIF1, EIF1AD, EIF1B, EIF2B1, EIF2B2, EIF2S1, EIF3I, EIF3J, EIF4A1, EIF4A3, EIF4G2, EIF5, EIF5A, EIF5A2, EIF5AL1, EIF6, ELOA, ELP4, EMC6, EMD, EN2, ENO1, ENOX2, EPB41, EPGN, EPHA2, EPHB1, EPN2, EPOP, ERBB3, ERMAP, ERRFI1, ETS2, EVI5, EVPLL, EXO5, EXOC2, EXOSC2, EXOSC6, EXOSC9, EXPH5, F2RL3, FAABTP, FABP5, FADS3, FAM117A, FAM117B, FAM120C, FAM167A, FAM227A, FAM43A, FAM53C, FAN1, FANCE, FARS2, FASTKD5, FAT2, FBXL12, FBXL16, FBXL20, FBXO36, FBXO42, FBXO8, FBXW7, FCGBP, FCGR1A, FCHSD2, FCMR, FCN1, FERMT2, FGF11, FGF7, FGFBP1, FGFR2, FGFR3, FGR, FKBP4, FKRP, FNDC4, FNTB, FOSB, FOSL1, FOXF1, FOXN3, FOXO3, FOXP2, FOXQ1, FPR1, FRAT2, FSCN1, FST, FSTL3, FSTL4, FTO, FUS, FUT8, FZD9, GAB1, GABRB3, GADD45A, GADD45B, GALNT1, GALNT18, GARIN5A, GATA3, GCC1, GCH1, GDF15, GDPD1, GEM, GGA2, GIPC2, GJA4, GLCCI1, GLCE, GLI3, GNL1, GNL2, GNL3, GNPNAT1, GOLPH3L, GOSR2, GPATCH4, GPBAR1, GPR155, GPR183, GPR4, GPR84, GPS2, GRAMD1C, GREM1, GRIN2A, GRIP1, GRIP2, GRK3, GRPEL1, GRPEL2, GRTP1, GRWD1, GTF3C6, GTPBP4, GZF1, H2AC19, H2AX, H2AZ1, H2BC21, H2BC5, H3-3B, H3-5, H6PD, HAP1, HAPLN3, HAS1, HAS2, HAS3, HBEGF, HBP1, HCAR3, HDAC11, HERPUD2, HES6, HEXIM1, HIC2, HK3, HNRNPA0, HNRNPAB, HNRNPH2, HNRNPU, HOXA5, HOXA9, HPDL, HS2ST1, HSBP1, HSD17B13, HSP90AA1, HSP90AB1, HSP90B1, HSPA2, HSPA5, HSPA8, HSPB8, HSPD1, HSPH1, HTATSF1, HTR3A, HYAL2, HYOU1, HYPK, ICAM1, ID1, ID3, IER2, IER3, IER5, IER5L, IFITM3, IFNLR1, IFRD2, IGFL1, IGLON5, IGSF22, IKZF2, IL10RB, IL17RE, IL1A, IL1B, IL20, IL20RA, IL20RB, IL24, IL2RB, IL34, IL36G, IL36RN, IL4R, IL6, IL7, ILF2, IMP4, IMPA2, IMPDH2, ING1, INPP5A, INSR, INTS5, IPO4, IRAG2, IRAK1, IRF1, IRF2, IRF7, ISG20, ISM1, ITGA2, ITGA5, ITPRIPL2, IVL, JADE2, JAK2, JAKMIP2, JHY, JMJD6, JOSD1, JUN, JUNB, KANSL2, KAT6A, KBTBD8, KCNE4, KCNJ1, KCNJ2, KCNK15, KDM3A, KDM4A, KDM6B, KIF13B, KIF14, KLC2, KLF16, KLF2, KLF5, KLHDC2, KLHL15, KLRF2, KMT5C, KPNA2, KRT12, KRT16, KRT6C, KTI12, KY, L3MBTL4, LAMB4, LAP3, LCMT2, LCN10, LCN6, LDAF1, LDHB, LDLR, LGMN, LILRA5, LILRA6, LILRB1, LILRB2, LILRB3, LLPH, LMO1, LNX1, LONRF1, LRP4, LRR1, LRRC32, LRRC37B, LRRC4, LRRC59, LRRK1, LRRN4, LRWD1, LSMEM1, LYAR, LYPD3, MAB21L3, MAB21L4, MAD2L1BP, MAF, MAFF, MAFG, MAGOH, MAK16, MAML3, MAN1C1, MAP2K5, MAP3K1, MAP3K21, MAPK1IP1L, MARCKSL1, MARF1, MARS2, MAT2A, MATCAP2, MAVS, MBNL2, MBP, MBTD1, MCAM, MCL1, MDFI, MDGA1, MED19, MED26, MEDAG, MEF2A, MEGF9, MEIS1, MEPCE, MESD, METTL1, MFAP1, MFAP3L, MFSD8, MIDN, MIPEP, MIS12, MLLT10, MLLT11, MMP1, MMP28, MMP3, MMS22L, MORF4L2, MPHOSPH10, MPP3, MPPE1, MPV17L2, MPZL3, MRPL32, MRPL50, MRPS17, MRPS30, MRTFB, MRTO4, MSS51, MSTO1, MSX2, MT1A, MT1M, MT2A, MTG2, MTHFD2, MTMR10, MTRF1L, MUL1, MXD1, MXI1, MYC, MYD88, MYOM2, NAA20, NAB1, NABP1, NADK, NAMPT, NAP1L5, NAPEPLD, NAPSA, NAT1, NATD1, NBAS, NCBP2, NCEH1, NCOA7, NDRG1, NDUFAF4, NEFM, NEIL3, NEK11, NEMP1, NEO1, NES, NEXMIF, NFIA, NFIL3, NFIX, NFKB2, NFKBIE, NGRN, NIFK, NIP7, NIPAL4, NKAPD1, NKRF, NKX3-1, NLRP1, NLRP10, NMB, NMNAT3, NNMT, NOAZFP, NOB1, NOC4L, NOCT, NOL6, NOLC1, NOP16, NOP2, NOP56, NOP58, NOXO1, NPM3, NPTX1, NPY4R, NR3C1, NR4A1, NR4A2, NR4A3, NRARP, NRGN, NRIP3, NRP2, NRXN3, NSL1, NSMCE3, NSMF, NUAK1, NUCB2, NUCLEOLIN, NUDT15, NUMA1, NXF1, NXT1, OCA2, ODC1, ORC6, ORMDL2, OSGIN1, OSM, OTUD1, OVOL1, OXTR, P2RX7, PA2G4, PAAF1, PABPC4, PAF1, PAIP2B, PAK1IP1, PARD3, PARP16, PARP8, PATJ, PAX1, PAX6, PBDC1, PBX3, PCBP1, PCNA, PCSK1, PDCD2, PDE10A, PDE12, PDE4DIP, PDK2, PDK4, PDLIM7, PDPN, PEA15, PEAK1, PER1, PFDN2, PFKFB2, PFN1, PGAM5, PGAP1, PGF, PHACTR3, PHF21A, PHF5A, PHLDA1, PHLDA2, PHYHIP, PI3, PIGA, PIGW, PIK3IP1, PIM2, PIM3, PITHD1, PITPNM1, PITPNM3, PKDCC, PKIA, PKNOX2, PLA2G2A, PLAUR, PLD1, PLEKHG6, PLEKHO2, PLK2, PLK3, PLLP, PLPP5, PLRG1, PMAIP1, PNMA8B, PNN, PNO1, PNP, POLE3, POLH, POLR1C, POLR1F, POLR1H, POLR2C, POLR2D, POLR2K, POLR3F, POU2F3, PPAN-P2RY11, PPARA, PPIF, PPP1R11, PPP1R15A, PPP2R3A, PPP3CA, PPRC1, PRDM1, PRELID1, PRELID3B, PRIM2, PRKAB2, PRKCA, PRKCB, PRMT1, PRMT5, PRNP, PROCR, PRPF38A, PRPF38B, PRPF4, PRR11, PRSS23, PRXL2C, PSMC4, PSMD2, PSMD7, PSMD8, PSME3, PTGER4, PTGIR, PTGS2, PTK2B, PTP4A1, PTPN14, PTPN3, PTRH1, PTRH2, PTX3, PUM1, PUM2, PUS1, PUS3, PXDC1, R3HDM2, RAB40C, RAD52, RAET1L, RALGPS1, RAN, RANBP1, RAP2B, RAPGEF4, RAPGEFL1, RAPSN, RASAL2, RASD1, RASGEF1B, RASGRP1, RASIP1, RASL11A, RBBP6, RBM12, RBM14, RBM15, RBM15B, RBM22, RBM24, RBM33, RBM4, RBM8A, RCN1, RCOR3, RELT, RETREG2, RETREG3, RFESD, RFK, RFLNB, RGMB, RGS1, RGS16, RHOT1, RIC8B, RICTOR, RIOK1, RIOK2, RIPOR1, RND1, RND3, RNF122, RNF125, RNF139, RNF222, RNF224, RNF38, RNF43, RNGTT, RNPS1, ROBO1, RORA, RORC, RPRD2, RPTOR, RRP1, RRP7A, RRP9, RRS1, RSL1D1, RSPH4A, RSRP1, RTL5, RTN4RL1, RUNDC3B, RXRA, S100A11, S100A12, S100A2, S100A8, S100A9, S100PBP, S1PR1, S1PR3, S1PR5, SACK1C, SAMTOR, SAP18, SAR1A, SAT1, SBDS, SCAI, SCAPER, SCFD2, SCO1, SCO2, SDR9C7, SEC14L5, SEC61A1, SELE, SELENOK, SELENOS, SELL, SERP1, SERPINA1, SERPINB8, SERPINE1, SERTAD1, SESN2, SET, SF1, SF3B4, SF3B6, SFN, SFPQ, SFR1, SGK1, SGK3, SGMS1, SGSM1, SH2B3, SH2D2A, SH2D5, SH3BP2, SH3D19, SH3RF3, SHC1, SIMC1, SIRT4, SKIDA1, SKIL, SLC11A1, SLC16A5, SLC19A2, SLC1A2, SLC20A1, SLC22A15, SLC24A3, SLC25A19, SLC25A25, SLC25A32, SLC25A33, SLC25A44, SLC26A9, SLC2A1, SLC2A12, SLC2A3, SLC34A3, SLC38A2, SLC39A7, SLC3A2, SLC41A1, SLC43A1, SLC47A2, SLC52A2, SLC5A6, SLC6A14, SLC6A9, SLC7A5, SLC9A9, SLCO3A1, SLITRK6, SMAD1, SMAD4, SMAD5, SMAD6, SMAD7, SMARCAD1, SMARCAL1, SMG1, SMIM12, SMPDL3A, SMTN, SNAI1, SNAPC5, SNIP1, SNRNP27, SNRPB2, SNRPG, SNX24, SNX29, SOCS1, SOCS3, SOCS4, SOD2, SOS1, SOS2, SOX15, SOX17, SOX18, SOX21, SOX5, SOX6, SP1, SP8, SPATA17, SPATA2, SPATS2, SPEF1, SPESP1, SPRING1, SPRR1A, SPRR1B, SPRR2A, SPRR2B, SPRR2D, SPRR2F, SPRY4, SPTY2D1, SRA1, SRF, SRGAP2, SRGAP3, SRGN, SRM, SRPRA, SRPRB, SRR, SRRT, SRSF2, SRSF6, SRSF7, SSB, ST6GAL2, ST6GALNAC2, ST7, ST7L, STARD8, STC1, STEAP1, STEAP4, STK17A, STOX2, STRAP, STRIP1, STX11, STXBP6, SURF4, SYT17, TAC1, TACC2, TADA2B, TAF13, TAF5L, TAF7, TAF9, TAMALIN, TANC2, TCF4, TCIM, TCP1, TCTN2, TEF, TENT2, TERF2IP, TESK2, TET2, TEX261, TEX30, TFAM, TFAP2A, TFAP2C, TFDP2, TFIP11, TGFBI, THBD, THBS1, THOC6, TICAM1, TIGAR, TIMM10B, TIMM17A, TIMM50, TIMM8A, TIMP1, TIPE1, TLE4, TLNRD1, TLR3, TMED6, TMED9, TMEM117, TMEM169, TMEM177, TMEM185B, TMEM216, TMEM266, TMEM88, TMPRSS11F, TMTC3, TNF, TNFAIP1, TNFAIP3, TNFAIP6, TNFAIP8, TNFRSF10A, TNFRSF10B, TNFRSF10D, TNFRSF11B, TNFRSF12A, TNFRSF19, TNFRSF4, TNFRSF6B, TNFSF9, TNIP2, TNKS, TOE1, TOM1L2, TOMM22, TOMM5, TOPORS, TOR1B, TP53AIP1, TP53INP2, TP53RK, TP63, TP73, TPBG, TPPP, TRAF4, TRAFD1, TRIAP1, TRIB1, TRIM10, TRIM23, TRIM28, TRIM34, TRIM6-TRIM34, TRMT10B, TRMT10C, TRMT1L, TRMT5, TRMT6, TRMT9B, TRPC6, TSC1, TSHZ1, TSLIG3A, TSPYL2, TSR1, TTC9C, TTI2, TTLL5, TTPAL, TUBA1B, TUBA1C, TUBA4A, TUBB2A, TUBB2B, TUBB3, TUBB4B, TUBB6, TUBG1, TUFT1, TUSC2, TWIST1, TWNK, TXNDC5, TYMP, TYSND1, UAP1, UBE2A, UBE2D1, UBE2G2, UBE2S, UBL3, UBN2, UBR2, UFM1, ULBP1, ULBP2, ULK2, UNC13B, UNKL, UPP1, UQCC4, URB2, USP13, USP30, USP40, UTP14A, UTP15, UTP23, UTP3, UTP4, UVRAG, VAMP3, VANGL2, VAV3, VCPKMT, VGF, VIPAS39, VMA12, VMO1, VPS13D, VPS26B, VPS37B, VWCE, WDR19, WDR46, WDR48, WDR7, WDR70, WDR74, WDR77, WNT16, WNT2B, WNT3, WNT3A, WNT4, WNT7B, WTAP, XBP1, XRN1, XYLT2, YBX1, YDJC, YIF1A, YKT6, YPEL2, YRDC, YTHDF1, YWHAH, ZBTB14, ZBTB3, ZBTB9, ZC2HC1A, ZC3H12A, ZC3H6, ZCCHC3, ZDHHC13, ZER1, ZFHX3, ZFP14, ZFP36, ZFP57, ZFP64, ZFPM2, ZFYVE1, ZKSCAN3, ZMAT2, ZMYND15, ZMYND19, ZNF121, ZNF182, ZNF195, ZNF248, ZNF266, ZNF277, ZNF345, ZNF362, ZNF395, ZNF407, ZNF418, ZNF426, ZNF429, ZNF438, ZNF473, ZNF519, ZNF547, ZNF559, ZNF593, ZNF598, ZNF622, ZNF652, ZNF658, ZNF71, ZNF717, ZNF737, ZNF79, ZNF81, ZNF830, ZNF862, ZNF880, ZNG1E, ZPR1, ZYX
Column: BJD-182-1458-s002.xlsx-ST7-Unnamed_1

Genes (42): AEN, ASIP, ATRN, BYSL, CD83, CDKAL1, CYP24A1, CYP27A1, CYP2R1, DCT, DDB2, DHCR7, EDN3, EDNRB, ELP4, EPHB1, ERCC1, FGFR2, GPR143, GRIP1, IL1A, IL20, IL6, KIT, KITLG, LYST, MC1R, MITF, NADSYN1, NOLC1, OCA2, PAX3, PMEL, POLH, PRKCB, SLC24A3, SLC24A5, SLC45A2, TNF, TYR, TYRP1, VDR
Column: BJD-182-1458-s002.xlsx-ST17-Unnamed_4

Genes (9): AEN, BYSL, CDKAL1, ELP4, EPHB1, GRIP1, NOLC1, PRKCB, SLC24A3
Column: BJD-182-1458-s002.xlsx-ST18-Table_S18_Function_of_genes_differently_expressed_after_FSSR_exposure_in_all_conditions

Genes (102): ACTBL2, AGO1, AKAP8, AKT3, ALG10B, ARL8A, ATAD1, ATG9A, ATP13A3, AVL9, BCL7B, BTN2A2, CARD11, CCDC6, CCDC83, CD300LB, CDC73, CDKN1A, CENPU, COPA, CYBRD1, CYTIP, DECR1, DGCR6L, EDEM3, ELP2, ENTPD5, ESD, FANCF, GPM6B, GRAP2, GXYLT2, HAAO, HNRNPD, HORMAD2, HSPA1B, IL1RAP, IL36R, IRAK1, KCTD15, KIT, LBR, LIMD2, LSM4, MBD4, MDN1, MFSD6, MICAL2, MKRN2, MMP16, MOSMO, MRPL10, MRPS30, MYLK, MYO6, NACC1, NFKB1, NSFL1C, OR8U1, PACS2, PARD6B, PDGFRA, PLA2G4A, PLEKHG5, PMAIP1, POMT2, POU3F1, PPP1R11, PPWD1, RAB2B, RGS9BP, RHOA, RHOBTB3, RUFY2, S100A12, SERBP1, SERPINA4, SERTAD2, SFRP1, SHCBP1, SQSTM1, SRPRB, ST6GAL2, TLCD5, TLL1, TLR4, TMEM101, TMEM167A, TMEM214, TMPRSS5, TMT1A, TRAF6, UHRF1, UMPS, USP48, UTP15, XPO4, ZNF117, ZNF260, ZNF292, ZNF629, ZNRF3
Column: BJD-182-1458-s002.xlsx-ST20-Unnamed_1

Genes (376): A1CF, ABCC12, ABHD15, ADAT2, ADCY5, ADCYAP1R1, ADORA3, AFF4, AGAP1, AGO2, AK2, AKAP1, AKAP13, ALDH1A2, ALDH6A1, ALPL, AMOTL2, ANGPTL2, ANKFY1, ANKRD13A, ANKRD45, AP1S1, AP1S2, AP5B1, ARAP2, ARFGEF3, ARHGAP29, ARHGAP6, ARLN, ARSL, AS3MT, ASGR1, ASIC4, ATF6B, ATP2B1, ATXN1, ATXN7, B4GALNT3, BACH2, BBS9, BCAN, BCL2, BCL2L2, BCL7A, BDNF, BEX2, BID, BIRC2, BLOC1S5, BMAL2, BMPR1A, BPTF, BRD2, BRD4, BZW1, C6orf132, CACHD1, CACNA1C, CACNG8, CAMK2G, CAPRIN1, CCDC43, CCDC93, CCN4, CCNT2, CCR5, CCRL2, CD28, CD44, CDC23, CDC42, CDC42EP4, CDH1, CDH2, CDH4, CDH8, CDX2, CEP97, CHCHD3, CHCHD5, CHCT1, CHORDC1, CHRDL1, CLNK, COL5A3, CPT1B, CREB5, CSDE1, CXCL3, CXCL8, DCAF7, DENR, DHODH, DNAJB5, DNAJC16, DNAJC30, DPF2, DPF3, DUSP10, EDEM1, EFNB2, EID2B, ELAPOR2, ELOVL6, ELP2, ENAH, ENO1, EPCIP, EPHA4, ETF1, ETV3, EZR, FAM167B, FARP1, FAXC, FBXO31, FCRL4, FEM1B, FNBP1L, FOXC1, FSTL4, FZD1, FZD8, G3BP2, GALNT1, GALNT10, GAN, GIGYF1, GLP1R, GP2, GPR45, GTF3C3, H4C15, HACL1, HARS1, HAS2, HCAR2, HCFC2, HLA-DRB1, HLA-DRB5, HLCS, HMX1, HNRNPA2B1, HOXA10, HOXC8, HRK, HSP90AA1, HTR1F, IFT38, IFTAP, IGFBP5, IKZF2, IL11, IL1B, IL1RAP, IL38, IPO7, IQCE, IRF2BP2, ITGB3, ITPR1, JARID2, JCAD, KANSL1, KCTD11, KLHL40, KNTC1, LIPC, LRRC4, LRRC55, LSAMP, LURAP1, LY6G6D, LY6G6F, M6PR, MACF1, MAFG, MAGEB4, MAP1LC3B, MAP2K1, MAPRE2, MARCHF1, MBNL1, MCTP1, MDFI, MED8, MEIS1, MEIS2, MEX3A, MICA, MIDEAS, MIER3, MKKS, MRM3, MRPS15, MRPS27, MTA3, MUC4, MYLK4, MYO18A, MYOC, MYOCD, MYRF, NFATC1, NGDN, NOTCH1, NOX5, NPTX1, NTRK2, NUDT3, NUDT7, NUP42, ODF4, ONECUT3, OPN5, PADI2, PALM2AKAP2, PAQR7, PATJ, PDF, PHF13, PHKG1, PI4K2A, PLAG1, PLAT, PLAUR, PLCG1, PLCXD3, PNRC1, POP4, POU2F1, POU2F2, PPP1CC, PPP3R1, PRDM2, PRICKLE4, PRKAR1A, PRLR, PRSS38, PTPRT, QTMAN, RAB10, RAB11FIP4, RAB14, RAB22A, RAB40B, RAB5B, RACGAP1, RBM27, RBM48, RNF122, RORB, RPL3, RPLP1, RPP40, RUNX2, SACK1F, SAMD1, SAMD5, SEC31B, SEMA4G, SERINC3, SERP1, SERPINC1, SERPINE1, SERPINF2, SEZ6L, SFT2D2, SGPL1, SH2B3, SH2D4A, SH3BP5L, SH3PXD2A, SHOX2, SIRT1, SIX1, SLC16A5, SLC1A1, SLC22A6, SLC27A2, SLC38A7, SLC39A11, SLC39A9, SLC43A1, SLC43A2, SMAD4, SMAD6, SMOC1, SNAI1, SNAI2, SNX9, SOD2, SORCS2, SOS2, SOST, SOWAHC, SOX4, SP1, SPDEF, SPIB, SPNS1, SPOP, SRARP, SRCAP, SRGAP1, ST3GAL1, STC2, STEAP4, STRBP, SYAP1, SYNGR1, SYNJ2BP, SYT6, TBPL2, TCF12, TCF4, TCF7L2, TECPR2, TGFBR1, TGFBR2, THRB, TIGAR, TLK2, TLNRD1, TM4SF20, TMEFF2, TMEM156, TMEM236, TMPRSS3, TMTC2, TOR1AIP1, TPPP, TRPM3, TSC22D2, TTC38, TTC39B, TXNIP, UBE2J1, UFD1, UGT2B28, UNC13D, USP14, USP47, UTP14A, VASH1, VASP, VAV3, VIM, VN1R1, WDR3, WNK3, WWC2, WWC3, XKR4, XRRA1, ZBTB20, ZBTB22, ZBTB43, ZBTB8B, ZCCHC24, ZDHHC20, ZFHX3, ZKSCAN4, ZNF22, ZNF362, ZNF385D, ZNF398, ZNF48, ZNF576, ZNF623, ZNF689, ZNF705A, ZNF747, ZSCAN22, ZWILCH, ZYG11B
Column: BJD-182-1458-s002.xlsx-ST20-Unnamed_4

Genes (83): ABCB1, ARL8B, ARTN, ATM, BAG2, C9orf40, CACNG8, CAPRIN1, CARM1, CCL3, CDC27, CDK2, CDS1, CFTR, CHMP2B, CHUK, CXCL2, CYB5A, E2F1, ECT2, EPB41L3, F3, FABP7, FBXW7, FOXO1, FOXO3, GPATCH8, HEXIM1, HSP90B1, IGF1R, IL6, IL6ST, ITGB1, LATS2, LIF, LMO2, MDM2, MEF2C, MKNK2, MSMO1, MTRF1L, NAMPT, NFIA, NFIX, NMNAT2, NOVA2, NSUN3, PARP1, PAX4, PAX6, PDZD8, PHF19, POLR3G, PRDM1, PTBP2, RANGAP1, RHOB, RIF1, RRAS2, SCARB1, SECISBP2L, SESN3, SINHCAF, SLC2A4, SLC7A5, SMARCD1, SNX24, SP1, SP3, SPPL2A, STAT5A, STMN1, TAL1, TMEM64, TMEM67, TOX, TP53, TRPV2, TWF1, WASL, ZBTB18, ZNF365, ZNF460
Column: BJD-182-1458-s002.xlsx-ST20-Unnamed_7

Genes (207): ACER3, ACTN4, ADI1, AIMP1, AKAP11, ALG9, ANKRD28, ANKRD33B, APOL6, ATL3, ATP13A3, ATP5MC3, ATXN1, ATXN7L3B, B2M, BAAT, BAG2, BBS10, BCOR, BRIX1, BZW1, CALM1, CAPN15, CAPRIN2, CAPZA1, CC2D2A, CCND1, CCSAP, CD55, CDC50B, CDIN1, CEP120, CEP43, CEP97, CERCAM, CHAC1, CREBRF, CRK, CSE1L, DDX21, DDX5, DEGS1, DHODH, DLC1, DNAJC28, DSPP, DUSP2, EFCAB14, EFNA5, EGLN3, EIF2A, ELK4, ELOVL6, ENPP5, ERH, ETNK1, FAM107B, FEM1C, FFAR4, FIGN, FJX1, FOXJ2, FOXO3, FRAT2, GARIN1A, GDE1, GDF11, GLO1, GTF2B, GXYLT1, HAUS8, HOXA10, HSPA8, HYCC2, KIF2C, KIF3A, KLF6, LAPTM4A, LCLAT1, LEPROT, LLPH, LRPAP1, LUZP2, LZIC, MAP2K1, MAPK1, MAT2A, MATCAP2, MCAM, MED17, MKLN1, MRPL36, MSH6, MTPAP, MYORG, NAGK, NARS1, NFE2L2, NRIP3, PCBP1, PCBP2, PDE4D, PDZRN4, PEBP1, PEX2, PFKP, PIP4K2C, PLS1, POFUT3, PPIG, PPWD1, PRELID1, PRKCB, PRKD3, PROX2, PTP4A1, PTPDC1, PTPN4, PVR, RAB10, RAB34, RAP2C, RASEF, RBM8A, RCAN2, REST, RGMB, RGPD4, RHOC, RIMS4, RLIM, RNASEH1, ROBO1, RPF2, RPS6KA5, RRAS2, RRN3, RYBP, SAMD12, SCARB2, SCD, SDAD1, SEMA7A, SIGLEC9, SIRT1, SIVA1, SLC22A23, SLC24A2, SLC25A46, SLC30A7, SLC38A1, SLC38A2, SLC67A2, SLC6A4, SLCO1B3, SLITRK4, SMOC1, SMUG1, SNRPD3, SNX24, SNX5, SOD2, SON, SPIC, SPPL2A, SPTLC2, SRSF7, STOX2, SZRD1, TAF13, TFAM, TGFBR2, TMEM43, TMEM98, TNFRSF10A, TNIP2, TP53INP1, TRAPPC2, TRIM59, TRIM66, TRIP10, TSPAN3, TSR1, TTC8, TWF1, U2SURP, UBE2H, UBXN2A, ULK1, USP48, YY1, ZBTB20, ZBTB43, ZEB1, ZFHX3, ZFYVE21, ZFYVE26, ZNF264, ZNF275, ZNF281, ZNF324B, ZNF619, ZNF701, ZNF711, ZNF805, ZNF93, ZNFX1
Column: BJD-182-1458-s002.xlsx-ST20-Unnamed_10

Paper: PMC7318624
